Paper: PMC8805694
Gene lists read by software from the paper's tables and supplementary files (Rummagene). Names were converted to human gene symbols, whatever the organism studied; row order is not kept.

Column: CLT2-11-e12077-s001.docx-0-Gene
Caption: in cases than in controls (p < 0.001). According to the ROC curve (Figure **S1**)  Supporting Information S1  Click here for additional data file
Genes (43): AJUBA, AMOTL1, AMOTL2, ANKHD1, ANKRD17, BIRC5, BTRC, DLG1, DLG2, DLG5, DVL2, FRMD6, LATS1, LATS2, LIMD1, LLGL1, MOB1A, MOB1B, NF2, NPHP4, PPP1CA, PTPN14, RASSF1, RASSF6, SAV1, SCRIB, STK3, STK4, TAOK1, TEAD1, TEAD2, TEAD3, TEAD4, TJP1, TJP2, TP53BP2, VGLL4, WTIP, WWC1, WWTR1, YAP1, YWHAB, YWHAE

Column: CLT2-11-e12077-s001.docx-3-Gene
Caption: in cases than in controls (p < 0.001). According to the ROC curve (Figure **S1**)  Supporting Information S1  Click here for additional data file
Genes (7): DLG5, RASSF1, TEAD3, TJP1, VGLL4, WWTR1, YWHAB
